Source: Rummagene, which extracts columns of genes from supplementary tables. Genes are given as human symbols even where the study used another organism, and not in the table's order.

Genes (41): SCN5A, HSP90AB1, ABAT, NR3C2, BAD, PRKACA, F7, MAPK1, DPP4, KCNMA1, RELA, MBLAC2, SOAT1, PTGS2, CASP3, PTGS1, PPARA, BCL2, MAPK3, UGT1A1, SOD1, HMGCR, FASN, CYP19A1, APOB, LDLR, ESR2, CAT, ESR1, NCOA2, ADIPOQ, GSTP1, PIK3CG, PPARG, PGR, GSR, SREBF1, AKT1, NOS2, AR, KCNH2
Column: BMRI2022-4293265.nxml--Symbol
Caption: language, a total of 41 intersecting genes of CRP and myocardial hypertrophy were analyzed (**Table 3**)  41 potential target genes of CRP therapy for myocardial hypertrophyPGRNCOA2NR3C2PTGS1ESR1PTGS2HSP90AB1MBLAC2PRKACAPIK3CGRELAAKT1BCL2MAPK3MAPK1CASP3FASNLDLRBADSOD1CATPPARGAPOBHMGCRCYP19A1GSTP1UGT1A1PPARASREBF1GSRADIPOQABATSOAT1SCN5AKCNH2F7KCNMA1NOS2ARESR2DPP4

Paper: PMC8906983
